Paper: PMC10330985
Source: Rummagene, which extracts columns of genes from supplementary tables. Genes are given as human symbols even where the study used another organism, and not in the table's order.

Column: ab-22-0181-Supplementary-Table-1.pdf-85-PAQR8
Caption: specifications, age class, significance levels, and allele substitution effects (regression coefficients) is included in **Supplementary Table S1**  The CSV file ‘Supporting Table 1’ contains information of each SNP association with any of the age-class weight traits. A total of 331 associations are listed in the file based on a q-value (adjusted p-value) of q<0.1. Column entries of the file are: SNP: SNP name; chr: chromosome number; pos: SNP position in chromosome (bp); p: p-value for SNP association test; b: allele substitution effect (i.e. regression coefficient); se.b: standard error of effect; q: FDR-adjusted p-value; Breed: camel breed (Marecha or Lassi); Age: age (BirthWt, WeaningWt, 1, 2, and 4 yr); flank (basepair sequence flanking to the SNP); feature (if SNP is within a gene) ; class (type of sequence); assembly; genomic_accession; start (start position of genomic_accession); end (start position of genomic_accession); symbol (sequence symbol); GeneID
Genes (8): ELL2, FAM171A2, GAPDH, KIF18B, MCM3, MRPL51, RALGAPA2, ZNF469
